Paper: PMC10806268 (part 118 of 167)
Source: Rummagene, which extracts columns of genes from supplementary tables. Genes are given as human symbols even where the study used another organism, and not in the table's order.

Column: mmc5.xlsx-h_all_v2022_1_Hs_symbols-Unnamed_485
Genes (381): ACTL6A, ACTN3, ACVRL1, ADAM17, ADAMTS6, ADPRM, AIFM2, ALS2, ANGEL2, ANGPT2, APOA1, APOB, APPL1, ARFGAP2, ARHGDIG, ASAH2, ATIC, ATP5F1A, ATP6V0C, ATP6V0D1, ATP6V1A, BAG4, BIN2, BLOC1S1, BMP2, BMP5, BMS1, BPIFA1, BRS3, CAMK2G, CBFA2T3, CBX6, CCKAR, CCN1, CCR2, CD164, CD300LG, CD40LG, CD44, CD74, CDC42, CDC73, CDK5RAP3, CEP135, CFAP20, CHMP1B, CHMP3, CHORDC1, CHRAC1, CHTOP, CIDEB, CKAP2, CLEC17A, CNTN2, CORO1B, CRLF3, CSDC2, CSDE1, CSHL1, CTC1, CXCL8, DAPL1, DCDC1, DGAT1, DNAH7, DNAJB9, DNAJC11, DSC1, DVL3, ECSCR, EDA2R, EEF1A1, EIF2AK2, EIF2AK4, ERBIN, ERRFI1, EXD2, EXOG, FASLG, FOSB, FXN, FZD5, GABRG2, GAPDH, GAPDHS, GCSH, GDF9, GDNF, GFAP, GGT5, GHRL, GNAZ, GOLGA7, GPAM, GPER1, GPLD1, GPR101, GREM1, GRIK2, GRM5, GSK3B, GTF2F2, GUCA1B, H2BC12, H3-5, HAAO, HAND1, HEG1, HEYL, HIP1, HLA-DRB4, HMGA2, HMGB2, HMOX1, HOXA7, HOXB5, HPN, ID3, IDNK, IFNA2, IFNA21, IK, IL10, IL5, IL6, INCENP, IQSEC1, ITCH, ITGB2, IVL, IZUMO1, JUN, KAT2B, KAT8, KATNAL2, KCNC3, KCNH5, KCNIP3, KCNK12, KIRREL2, KMT2A, KNSTRN, KRT9, L1CAM, L3MBTL1, LAMP3, LAMTOR4, LCN2, LDB1, LDLR, LEP, LIMK2, LNPEP, LPXN, LRRC4, LRRC8A, LSM1, LSM4, LST1, LYN, MAGEA2B, MAGEA3, MAGEC2, MAGED1, MAIP1, MAP2K3, MAP2K6, MAPK1, MAU2, MAVS, MDM2, MED20, MEPCE, METTL5, MIS12, MNAT1, MPZ, MRPS22, MRPS7, MT1G, MTA1, MTDH, MYD88, MYH10, MYOC, MYPOP, NCF1, NDUFA8, NDUFS3, NDUFS4, NDUFS7, NECAB3, NECTIN2, NFE2L2, NGF, NOL3, NOP53, NPM1, NR2C1, NR2C2, NRCAM, NSMCE3, NUBP1, NUF2, NUP58, OAS2, ODF2, OGG1, OPRK1, OR10H1, OR10H3, OR2K2, OR4A15, OR51D1, OR51I2, OR51V1, OR5AL1, OR5L2, OR6J1, OTUD7B, P2RX3, P2RX7, PAEP, PAK1, PAX5, PCDHB2, PCSK5, PDE4B, PDE4D, PDK2, PDPK1, PEX7, PFKM, PFN2, PGF, PHB1, PHRF1, PICALM, PIK3CA, PIK3CG, PLA2G4D, PLCXD1, PLOD2, PLXNA3, PLXNA4, PNPT1, POLR2G, POU2F3, PPM1F, PPP1CC, PPP1R3E, PRIM1, PRKAG1, PRKCI, PRKD2, PRPF19, PSMB9, PSMC3, PSMD4, PTCH1, PTPN3, PTPRG, QKI, RAB11A, RAB5A, RALGAPB, RAPGEF2, RB1CC1, RBBP8, RBM20, REEP4, REG3A, RETNLB, RGS2, RHBDF2, RHOF, RIPK1, RNASEH2B, RNF115, RNF220, ROCK1, ROCK2, RPL27, RSAD2, S100A4, S100A6, SATB2, SCG2, SCIN, SCN5A, SDC1, SEMA3E, SGCB, SGIP1, SGK1, SGSM2, SIK2, SIRT1, SLC18A3, SLC25A23, SLC2A4, SLC34A1, SLC35B2, SLC6A17, SLC6A2, SLC6A5, SLC8A1, SNAPC4, SNRPF, SORD, SP2, SPEF1, SPIDR, SPINT4, SPOCK1, SQSTM1, SRCIN1, SRD5A3, SRSF5, ST3GAL3, ST6GALNAC3, ST8SIA2, STX18, STXBP1, SUPT20H, SYT4, SYTL2, TAFA5, TAS2R4, TBC1D17, TBX21, TEKT2, TENM4, TF, TFAP2B, TFAP4, TGFB2, TGFB3, TGFBR3, THEMIS2, THRB, TIAM1, TIFAB, TIGAR, TIMM10B, TLR2, TNFSF11, TNNC2, TRAPPC9, TREML4, TRIM17, TRIM67, TSC1, TSPOAP1, TSPY3, TUBB8B, UBE2S, UBQLN3, UBXN7, UCHL5, UCK2, ULK2, USF1, USP22, USP26, USP29, VARS1, WDR11, WDR62, WIPI2, WNK3, WNT11, WNT3, WNT3A, WNT6, WWTR1, YWHAH, YWHAZ, ZHX3, ZNF141, ZRANB3

Column: mmc5.xlsx-h_all_v2022_1_Hs_symbols-Unnamed_486
Genes (374): ABCB1, ABCC8, ABL2, ACTG1, ACTN2, ADAMTS7, ADGRB1, ALX1, ANAPC5, ANKIB1, ANXA13, APP, ARMC10, ASB16, ATP13A2, ATP6AP1, ATP6V1B1, ATP6V1C1, ATXN7L3, BAG4, BANK1, BBS10, BCAR1, BCAR3, BCCIP, BCL7A, BCO1, BCR, BMP4, BMPR2, BTG2, CAB39, CAD, CAPZA2, CARMIL1, CARTPT, CASP3, CD36, CD81, CDC26, CDC7, CDK10, CDK16, CDKN2AIP, CEP57, CEP70, CEP72, CFAP69, CHD9, CHFR, CHMP5, CLEC4E, CLSTN3, CNOT11, COX4I1, COX7A2L, CROCC, CSRP3, CTF1, CYP4F12, CYP7B1, DBNL, DCAF13, DCUN1D2, DDX59, DENND4B, DHDDS, DHH, DLL1, DPF3, DRG1, DROSHA, DYNC1LI1, EIF2B4, EPHA6, ERLEC1, ETV7, F11R, FAR2, FLT4, FMNL3, FOSL2, FOXA2, FOXL2, FOXP1, FURIN, FXR2, GABRG3, GARRE1, GDF10, GDF15, GFAP, GGCT, GHSR, GLE1, GLI2, GNG13, GNRH1, GOLGA6A, GOLPH3, GPR183, GPRASP3, GPSM1, GREM1, GSK3A, GSPT1, GUCA2A, H3-7, HADH, HAP1, HASPIN, HIF3A, HLA-DRB5, HOXB6, HPN, HRAS, HRNR, HSP90B1, HTR2B, HTRA2, ICA1, IFNA4, IFNAR1, IFT52, IFT54, IL10, IL12A, IL4, IL6, ING1, INPP5E, INS, IRF8, IRS2, ISG15, ITGB3, JAG2, JUNB, KCNA7, KCNC4, KCNK9, KIF15, KIFC2, KLHL25, KLHL31, KRT10, LAMA2, LATS2, LEP, LIG4, LIPC, LOX, LRAT, LRRC4C, LRRK1, LSM1, LSM14A, LSM3, MAGED1, MAGEE1, MAGEL2, MAP2K6, MAP2K7, MAPK3, MAPT, MDH1, MDK, MDM4, MED23, MFN2, MIGA2, MLLT3, MORC3, MPL, MRE11, MRPL24, MRPL46, MRPL48, MSTN, MT1H, MYADM, MYH11, NAIP, NANS, NCF1, NCOA6, NDUFA9, NDUFAF2, NDUFS4, NEDD4, NEFH, NEIL1, NELFB, NFIB, NIPBL, NKAP, NKX3-1, NLRC4, NMUR2, NPEPL1, NR2E1, NRG1, NSMF, NTN1, NTRK2, NUP35, NUP37, NUP58, NUPR1, OAS3, OLR1, OOEP, OPRD1, OPRK1, OPRL1, OR10G6, OR10H2, OR10W1, OR52D1, OR5K1, OR8D1, ORC1, OTOP2, OTOP3, P2RX4, PABPC4, PAFAH1B1, PAPPA, PAWR, PDE9A, PER2, PES1, PEX10, PGK1, PGM5, PIK3CA, PIK3CD, PIK3R1, PKMYT1, PLA2G3, PLAAT1, PLOD3, PNPLA8, POC1A, POFUT1, POR, PPME1, PRAMEF11, PRC1, PRELID1, PRKDC, PRNP, PRPH, PSEN1, PSMC1, PSMD8, PTEN, PTPN2, PTPN6, PTPRO, PYCARD, RAB11A, RAB7B, RAC1, RANBP6, RARS2, RASAL1, RB1CC1, RBL1, RGL4, RGS4, RNF167, RPGRIP1L, RPL36, RTP4, RUNX2, S100A10, S100A5, SAMM50, SCAPER, SCART1, SDCBP, SEMA3E, SEMA4A, SEMA7A, SERINC5, SGCD, SGMS1, SH2D1A, SH3GL2, SIDT1, SIGLECL1, SIN3A, SLC16A7, SLC39A1, SLC6A1, SLC6A3, SLC8A2, SLC8A3, SMIM1, SNX9, SOCS3, SOCS5, SOX9, SPATA2, SPECC1L, SPHK2, SPR, SPTBN1, SRSF6, ST8SIA1, STC2, STMN1, STYX, SUCLG2, SYNGR3, SYT17, SYT5, SYT9, TACSTD2, TAGLN2, TARDBP, TAS1R3, TAS2R16, TBCD, TBX2, TCN1, TFF1, TGFB1, TGFB2, TGFB3, TGFBR1, TH, THAP12, THEM4, THRAP3, TIMM13, TLR4, TLX3, TMEM67, TMEM79, TMEM97, TNF, TNFRSF1A, TNFSF4, TNRC6C, TPPP3, TRAPPC9, TSNAX, TSPY4, TUBA3C, TXK, UBAP1L, UMPS, UQCC1, URB2, VAPA, VAV1, VPS4B, VWA2, WARS1, WDR24, WNK2, WNT3A, WNT5A, WNT7A, XRCC5, YBX1, YWHAZ, ZBTB20, ZFAND1, ZGRF1, ZMIZ1, ZNF451

Column: mmc5.xlsx-h_all_v2022_1_Hs_symbols-Unnamed_487
Genes (378): ABCB4, ABHD10, ACOX1, ACTB, ACTL6B, ADAM2, ADAMTS8, ADAMTS9, ADGB, AGFG1, AGPAT3, ALDH8A1, ANAPC7, ANGPT2, APOA2, APOE, ASNS, ATP11A, ATP6V1B2, ATP6V1E1, ATP8A2, ATRIP, AVP, B4GALT1, BAG4, BAK1, BDH1, BMP5, BMPR1A, BRCC3, BRIP1, BRMS1, BTRC, C5AR2, CACTIN, CALB1, CALY, CAPRIN1, CARF, CASD1, CAV3, CCDC51, CCP110, CCR2, CD274, CD34, CD38, CD40, CD70, CDA, CEP89, CHD5, CIRSR, CLASP1, CLDN11, CLEC4D, CNTN2, COG4, COPG2, COX7B, CWC22, CX3CL1, CXXC5, DAOA, DAZ3, DISC1, DMAP1, DOCK4, DUOX1, DYNLRB2, EIF2AK2, EIF2B3, EIF6, ELFN1, EPB41L4B, F11R, F2RL3, FANCI, FERMT1, FFAR4, FLG2, FOXD2, FOXP3, FOXR1, FSTL1, GAB2, GABRP, GAD2, GAL3ST2, GALR2, GCLC, GDF9, GDI1, GDNF, GGA1, GHRL, GHSR, GIP, GLI3, GNRH2, GORASP1, GPC3, GPER1, GPHRA, GPR61, GPR84, GRIK3, GRM1, GSK3B, GSTP1, GUCA2B, GULP1, H2BC18, HAP1, HCRT, HHEX, HINFP, HLA-E, HLA-G, HNF4A, HNRNPK, HOXB7, HSD3B1, HTR3E, HYAL2, IDE, IFNA5, IFNAR2, IKBKE, IL11, IL12B, IL1RAPL2, IL36B, IL36RN, IL6R, INAVA, ING2, INSR, IST1, JAK2, JUP, KCNA10, KCND1, KCNG4, KCNMB4, KIF14, KIF5B, KLHL20, KPNA7, KRT12, LAMA3, LAMP1, LEPR, LGALS3, LGMN, LIPE, LNPK, LOX, LOXL1, LRRC24, LRTM1, LTBP4, LYPD3, MACF1, MAD1L1, MAGEA2B, MAGI1, MAP2K7, MAT2B, MCU, MDH2, MED17, MED8, MEF2C, MEFV, MMP9, MOAP1, MORC3, MPC2, MRPS23, MT1M, MTREX, MYL2, MYOCD, NAA50, NAXD, NCAPH, NCK1, NDUFA10, NEFH, NEFL, NFATC1, NFATC2, NGFR, NLE1, NME5, NODAL, NOLC1, NPAS4, NR2E1, NRP1, NSMAF, OGT, ONECUT2, OPRL1, OPRM1, OR10H1, OR10J1, OR10R2, OR4F5, OR52A5, OR52H1, OR5H1, OR8D2, ORC2, OTUB1, P2RX5, PA2G4, PADI6, PAGE4, PAM, PANK2, PANX2, PAQR5, PARM1, PDE1B, PEX12, PGM5, PIK3C2A, PIK3CA, PIK3CG, PIK3R2, PLA2G3, PML, POLA1, POM121, PRAMEF11, PRAMEF6, PRIM1, PRKAR1A, PRKN, PRL, PROKR1, PRPF19, PSEN1, PSMB4, PSMC1, PSMC2, PSMD9, PTH, PTPN1, PTPN22, PTPN6, PTPRS, RAB14, RAB25, RAB9B, RABGAP1L, RAC2, RACGAP1, RASSF3, RAX, RBL2, RC3H2, RERE, RHOT1, RND2, ROBO3, ROR2, RPA2, RPL3L, RPS6KL1, RTTN, RYK, S100A11, S100A12, S100A6, SAPCD2, SECISBP2, SELE, SEMA6A, SEPTIN14, SESN2, SGCG, SGPL1, SH3GLB1, SHTN1, SIN3A, SIRT6, SLAMF7, SLC12A9, SLC22A17, SLC25A51, SLC33A1, SLC39A14, SLC4A4, SLC6A3, SLC6A4, SLC8A1, SMARCC1, SMC6, SMG9, SNCA, SPAG9, SPHK1, SPI1, SPP1, SPTBN2, SRD5A2, STK39, SUCLG1, SUCLG2, SUPT20H, SYK, SYNGR2, TACR2, TAS1R2, TAS2R1, TATDN2, TBC1D3B, TBCE, TBL1XR1, TBX5, TDRD3, TEKT2, TFAP2E, TFF3, TGFB2, TGFB3, TGFBR1, TGFBR2, TIE1, TIMM10, TIPE2, TKFC, TMEM108, TMEM109, TMEM259, TMEM98, TMF1, TMPRSS11F, TMSB10, TNFRSF1B, TNFSF11, TNKS2, TOMM70, TPK1, TRAF4, TRIM39, TRIM72, TRPM2, TSC1, TSLP, TSPY1, TSPY8, TUBA8, TWNK, TXNDC15, TYK2, UPP1, URB1, USP2, VAV2, VEGFB, VPS25, VPS37C, VPS4A, WBP2, WNT5B, WNT6, WNT7B, WRAP73, WRN, XCL2, ZBTB16, ZC3H11B, ZNF16, ZNF658

Column: mmc5.xlsx-h_all_v2022_1_Hs_symbols-Unnamed_488
Genes (376): AATF, ABHD12, ABR, ABRAXAS1, ACVR1, ADAMTS9, ADGRB2, ADGRB3, ADGRF1, ADGRV1, AGPAT3, AGPAT4, AGPAT5, AKAP12, AKR1D1, AMBRA1, ANAPC16, ANAPC2, ANKFY1, ANP32E, APCS, APEH, APOA4, AQP8, ARHGAP1, ARHGAP32, ARHGAP44, ASF1A, ASIC3, ATG4D, ATM, ATOH1, ATP1A1, ATP5MGL, ATP6V0C, ATP6V0D1, BAD, BCAR1, BCL6, BDNF, BECN1, BIN1, BMP7, BMPR2, BNIP3, C7, CACNA1H, CATSPERZ, CBY1, CCDC66, CCND1, CD74, CD84, CDH19, CDK5RAP2, CDON, CECR2, CHAC1, CHMP3, CIRSR, CITED1, CLCF1, CLDN5, CLSTN3, CNOT7, COLEC12, CRB2, CTDNEP1, CTR9, CXCL1, CXCR5, CYBRD1, CYCS, DAZ2, DDR2, DDX46, DDX49, DEFA1B, DERL3, DLG5, DNAJC3, DRD5, DSCAML1, DYNLRB1, DYNLT1, EIF2B2, EIF4E3, EPDR1, EPG5, ESYT3, EXOG, FADS1, FN1, FNBP1L, FOS, FOXS1, FSD1, FURIN, FXYD1, FYN, FZD3, GABRR1, GAL, GALNT1, GALP, GBX1, GCLC, GDF10, GDI2, GFER, GFI1, GFRAL, GHRH, GIGYF2, GJA1, GLS, GPC3, GPI, GPRC5A, GREM1, GRM2, GRM5, GSTM2, H2AZ1, HAMP, HIC1, HIRA, HMOX1, HNF1B, HORMAD1, HOXB8, HSD3B2, HTT, IFNA6, IFNB1, IGF1R, IL12B, IL12RB1, IL17A, IL23A, IL37, IL6, IL6ST, ITGB1BP1, ITGB3, ITPR2, JARID2, JPH1, JUN, KCNB1, KCND2, KCNMB4, KCNQ3, KCTD10, KGD4, KIAA0319, KL, KLHL9, KRT13, LACRT, LAIR1, LCN1, LGALS8, LGALS9, LMOD2, LOXL2, LRP1, LRP2, MACROH2A1, MAGEC2, MAGI2, MAN1A1, MAP1LC3A, MAP2K1, MAP3K12, MAP3K13, ME1, MED26, METTL14, METTL16, MFAP4, MFSD2A, MINDY1, MLH3, MMP14, MOGAT2, MPDZ, MR1, MT1X, MTMR2, MUL1, MVP, MYL3, MYOT, NDEL1, NDUFAB1, NEFL, NFE2L2, NINJ1, NLRP2B, NNT, NOL6, NOS1, NPHP3, NR1H2, NR1H4, NR2C1, NR6A1, NRARP, NSG2, OAS2, OGDHL, OPRM1, OR10Z1, OR2A4, OR2AE1, OR51B6, OR52N4, OR7A17, OR8B4, ORC4, ORC6, OSTF1, OVOL1, OXT, P2RX7, PAFAH1B2, PALB2, PAM, PCBP2, PCSK1, PDK3, PDLIM3, PER2, PEX13, PIK3CA, PIK3R1, PIK3R4, PIN1, PKD1, PKMYT1, PKP1, PLA2G2F, PLEKHG3, POLB, PPIP5K2, PPP2R1A, PPP4R3A, PPP5C, PRAMEF11, PRAMEF6, PRIM2, PRKN, PRKX, PRNP, PSEN1, PSEN2, PSMC2, PSMC3, PSMG2, PTPN11, PTPN23, PTPRC, RAB24, RAB3IL1, RAB7B, RAB8A, RAD1, RALA, RASSF7, RB1, RBM39, RBM4B, RCOR2, RELN, RHOG, RIOK1, RPL26, RPS2, RPS26, RRP7A, RUNX1, S100A13, S100A7, SCARB1, SEC13, SEC22A, SELENOK, SEMA5A, SERPINA5, SERPINF1, SERTAD2, SFI1, SFRP4, SHH, SIPA1L1, SIRT7, SIX4, SLC17A7, SLC25A22, SLC25A37, SLC2A1, SLC2A10, SLC39A8, SLC67A1, SLC6A4, SLC6A6, SLC6A9, SLC8A3, SLX4, SMAD4, SMAD7, SMURF1, SNX9, SPATA31A3, SPC24, SPEM1, SPTBN2, SRC, SREBF1, STAP1, STK24, STK39, STRA8, SUCLA2, SUCLG1, SUZ12, SYNGR1, SYP, TACR1, TACR2, TAS1R1, TAS2R9, TBC1D3C, TCL1B, TGFB1, TGFBR1, TGFBR2, TGFBR3, TIMM9, TLX2, TMBIM1, TMEM108, TMEM119, TMF1, TNFRSF10D, TNKS2, TNNC1, TNRC6A, TRA2B, TRAK2, TRAPPC12, TREML1, TRIM24, TRIM49, TRIM62, TSC2, TTC21B, TYRO3, UGT1A8, USP9X, UVRAG, VASH2, VCL, VTCN1, WNT10B, WNT7A, XPR1, XRCC1, ZBTB17, ZNF337, ZNF345, ZNF385A, ZNF451, ZNF678, ZNF830

Column: mmc5.xlsx-h_all_v2022_1_Hs_symbols-Unnamed_489
Genes (374): ACACB, ACAD8, ACOD1, ACTN2, ADAM17, ADAMTSL1, ADIPOQ, AFAP1L2, ALKBH4, AMFR, AMIGO1, ANAPC5, ANGPT1, ANK1, ANKRD13A, AP1G2, AP3D1, AP3M1, APOBEC4, ART4, ARV1, ATAD5, ATP1A2, ATP2C1, BAG3, BAIAP3, BAX, BIN1, BMP10, BMP7, BMPR1A, BRCA1, C5AR1, CACNA1I, CALCA, CALM1, CALM2, CAMK2B, CASP8, CASR, CBLB, CCL3L3, CCNF, CD44, CD81, CENPN, CFAP298, CHD5, CHORDC1, CHPT1, CHRNA10, CLPTM1L, CNOT7, COQ8B, COX14, CPA6, CPEB1, CRB3, CRTAM, CTSL, CXCL1, CXCL10, CYRIB, DAZAP1, DDR1, DERL2, DHRS3, DLL1, DNAI4, DPF1, DUSP26, EAF2, EEF2K, EIF2A, EIF2B5, EML4, ETS2, FADS3, FBXW7, FFAR3, FFAR4, FGF16, FOXP3, FTH1, FTO, GABRR2, GALNT2, GATA1, GATA3, GCH1, GDAP1, GDF9, GFAP, GFER, GFI1, GFRA1, GHRHR, GMEB2, GMPR, GMPS, GNAI2, GNG5, GPHRA, GPIHBP1, GPR68, GPS2, GRIK4, GRM3, GSTK1, GTF2H1, H2BC11, H3-3A, HAMP, HAO1, HASPIN, HAVCR1, HDAC1, HIVEP1, HMGA2, HMGB1, HMGN3, HOXB9, HPX, HSD11B1, HSD3B1, HSD3B7, HTRA2, IFI6, IFNA7, IFNL2, IL12RB2, IL18, IL33, IL36A, IL7, ILF3, INPP5K, IQSEC1, IRGM, IST1, ITGB1BP1, JAK1, JCAD, JMJD8, JUN, KANK2, KCNB2, KCNC1, KCND3, KDM4D, KDM8, KIF13B, KIF15, KIFC2, KITLG, KLHL7, KRT14, L1CAM, LAMA5, LAMP2, LEPR, LIF, LIMS2, LIN7B, LONP2, LOXL4, LRIG2, LRIT1, LRP4, LSM14A, LSS, MAD2L1, MAD2L1BP, MAG, MAGED1, MAN2A2, MAP2K2, MAPK8IP2, MBL2, MCU, MED27, MED9, MEIOC, MET, MMD, MORC3, MPL, MRPL47, MRPS2, MRPS22, MRPS33, MSH2, MT2A, MYL4, NDUFB1, NEDD4, NEFL, NEK2, NFIL3, NFKBIA, NHEJ1, NKX3-1, NOS2, NOX5, NPAS4, NR1D1, NRARP, NUMA1, NUP153, OBSL1, OGT, OPN1LW, OR2T5, OR4F16, OR4K1, OR51M1, OR56B2, OR5AC2, OR5L2, OR9G4, ORC3, ORC5, OXT, OXTR, P2RX1, P2RY6, PAEP, PAFAH1B3, PARD6A, PCF11, PCSK2, PCSK6, PDPK1, PDXP, PDYN, PEX14, PEX5, PHB1, PHLDB2, PIK3CB, PIK3R2, PIP, PIP4K2A, PKD1, PKD2, PKP2, PLEKHF1, PLP1, POLD1, PPARA, PPM1F, PPP6C, PRAMEF6, PRAMEF7, PRDX6, PRKAR2A, PRKD2, PRKN, PRR5, PSEN1, PSMC3, PSMC4, PSMD10, PSME3, PTCH1, PTPRJ, PTPRM, RAB11B, RAB17, RAB33B, RAB34, RAP1A, RAPGEF2, RGN, RGS17, RHOG, RIPOR2, RNF138, RNF14, RNF185, RNF6, RPS28, RPS3, RRP1B, RUNX3, S100A10, S100A8, S100B, SEC14L2, SEMA4G, SEPTIN7, SERP1, SERPINB13, SFTPD, SHOX2, SIPA1L1, SIRT1, SIRT6, SLAMF8, SLC29A2, SLC6A18, SLC6A5, SLC6A7, SLC8A1, SLC8A2, SLF1, SLFN11, SLIT3, SMN1, SMPDL3B, SNCA, SNX6, SOCS5, SOD1, SPATA31A5, SRC, SREBF2, SS18L1, STK39, STRN, STX5, SUCLA2, SUGP1, SYNJ2BP, TAC3, TACSTD2, TAS2R1, TAS2R8, TBC1D10C, TCF7L2, TECPR1, TEX14, TFDP1, TGFBR2, TGM2, TH, TIMM8B, TMEM108, TMEM59L, TNF, TNFRSF1A, TNFSF11, TNNI1, TPR, TRH, TRIAP1, TRIM46, TRIM49D1, TRPV2, TTC21B, TUBB8, TYROBP, UBA6, UBASH3B, UBE2S, UBQLN3, UBTF, UGGT2, UGT1A7, USP44, VCP, VEGFA, VPS33A, WDR1, WNT2B, WNT8A, WWTR1, XRCC2, XYLT1, YBX2, YJEFN3, ZCCHC2, ZNF580, ZNF680

Column: mmc5.xlsx-h_all_v2022_1_Hs_symbols-Unnamed_490
Genes (371): ABCG1, ACSL6, ACTN3, ACTR5, ADAMTS12, ADAMTSL2, ADIPOQ, AGAP5, AGAP6, AGBL2, AGTRAP, AKAP8L, AKNA, ANAPC7, APBA1, AREG, ARFIP1, ARHGAP25, ARHGEF11, ARL5A, ARPC5, ATAD3B, ATP1A3, ATP1A4, ATP6V0B, ATP6V1C1, ATRIP, AUTS2, AVPR1B, BAAT, BAG6, BAIAP3, BBS4, BCAR1, BCL2, BCL7A, BDKRB2, BIN1, BMPR2, CACNA1H, CAD, CARTPT, CBFB, CCAR2, CCNA2, CD36, CD40, CD46, CD47, CD70, CD74, CD99, CDK5R1, CDK5RAP1, CECR2, CEP290, CFAP69, CHAF1B, CHD5, CHDH, CHMP5, CLEC4E, CLPSL1, CNTNAP1, COQ10A, COX19, CREB3L1, CSGALNACT1, CTSA, CX3CL1, CXCL11, CXCL2, CYFIP2, DAOA, DAZ4, DDAH1, DDX54, DEFB132, DGKI, DNAJC10, DPF3, DRGX, EEF2K, EFNA5, EGLN1, EIF3E, ELOVL1, ERAP1, FASTKD3, FATE1, FFAR2, FOXK2, FOXO1, FPGS, FXYD4, G6PC1, GAK, GALR1, GAPDH, GATA1, GATA2, GCLC, GDI1, GFER, GFI1, GH1, GHR, GHSR, GK, GLDC, GLRA1, GNA11, GNAI1, GNAS, GREM1, GRIK5, GRM4, H3-3B, HACD4, HAUS3, HDAC2, HDAC7, HMGB1, HMGN1, HOXA5, HOXC4, HRAS, HSD11B2, HSD3B2, IFNA8, IFNG, IFNL3, IFT122, IFT46, IGF1, IL13, IL7R, INCENP, ING5, IQGAP1, ITGA10, ITGB3BP, ITPKC, JAK2, JUNB, KCNC2, KCNE1, KCTD1, KCTD13, KIRREL3, KLHL21, KRT15, KYAT1, L2HGDH, LAG3, LAMA2, LAMB1, LAMP1, LATS1, LDLR, LGALS3, LINGO4, LIPG, LMNA, LRP6, LRP8, LTA4H, LYNX1, MAGEA4, MAN2A1, MAP1A, ME2, MED27, MED7, MEPE, MGAT3, MIA3, MIDN, MINK1, MSH3, MSN, MSTN, MT3, MTHFD1L, MTREX, MYLK, NCOR1, NDUFB2, NEMF, NEURL1, NEUROD1, NEUROD2, NFKB1, NFKBIL1, NIPAL4, NODAL, NOS3, NPAS4, NPBWR2, NR1D1, NR1H2, NR4A3, NRN1, OR10J1, OR11H1, OR2L2, OR51Q1, OR52N5, OR5K1, OR6J1, ORAI3, ORM1, OXTR, P2RX3, P2RX4, PAFAH1B1, PAM, PARD6A, PCDH1, PDE4B, PDLIM7, PDXP, PELI1, PER1, PEX11G, PGLYRP4, PIEZO1, PIK3C3, PIK3CD, PIK3R5, PIN1, PKD1, PKD2, PKN2, PKNOX1, PLA2G6, PLAC8, PLEC, PLEKHA3, PLPPR4, PNPT1, POLE, POLR2M, PPT1, PRAMEF25, PRAMEF7, PRKAA1, PRKN, PRKX, PRLR, PROP1, PROX1, PRPF19, PSMC4, PSMC5, PTPN13, PTPRR, PTX3, PUM2, PXK, RAB17, RAB43, RAG1, RAP1GAP, RELL2, RETN, RGS5, RHEX, RIC3, RIPOR2, RNF213, RPL10L, RPS29, RRM2B, S100A9, S100P, SBDS, SCARA5, SELENOT, SELP, SEMA3E, SERPINA10, SERPINE2, SERPINF1, SERTAD1, SFTPD, SHMT1, SIAH1, SLA2, SLC11A1, SLC12A9, SLC17A6, SLC24A2, SLC25A46, SLC38A5, SLC6A8, SLC8A3, SLC9A1, SMN2, SMYD3, SNX12, SNX6, SOCS3, SOD2, SORL1, SPEF1, SPO11, SPTBN4, SREBF1, SRF, SS18L1, ST6GALNAC4, STARD3NL, STARD8, STC2, STK40, STRA8, STX1A, SYCP3, TACR1, TACR3, TAF9, TAS2R7, TBC1D24, TELO2, TENM3, TFAP2B, TGM3, THBS1, TLE6, TLR7, TMEM102, TMEM225, TNFAIP3, TNFRSF1B, TNNI2, TNRC6A, TP53, TPRN, TRIB2, TRPM4, TSC2, TSLIG3A, TSPY9, TTK, TYROBP, UBE2J1, UBE2L3, UBE2W, USP30, USP45, USP9X, VAV1, VIL1, VPS36, VPS37B, VPS4A, WASHC3, WEE1, WNT11, WNT9A, WTAP, XRCC3, XYLT2, YJU2, ZBTB20, ZC3H12A, ZFAND6, ZNF774, ZP4, ZW10

Column: mmc5.xlsx-h_all_v2022_1_Hs_symbols-Unnamed_491
Genes (371): ABL2, ABRAXAS1, ACADL, ADAMTSL3, ADCY10, ADGRB3, ALG13, AMBRA1, AMH, ANO2, AP3D1, APLN, APOBEC3C, ARHGEF10, ASIC3, ATCAY, ATP2A2, ATP5F1B, ATP5IF1, ATXN3, ATXN7, AVEN, AZGP1, BCAN, BCL2L14, BHLHE41, BLID, BMP10, BMPR1A, BOD1, BOK, BRCA2, BRINP3, BRIP1, BRSK2, BTG1, BUB3, C8A, CACNA1G, CACNA2D4, CALCA, CCDC47, CD47, CD81, CDC42BPB, CDH1, CDK11B, CDK20, CDT1, CELF4, CEP83, CHMP2A, CITED1, CLTC, CNOT10, CNTNAP2, COL28A1, COPS6, CTDNEP1, CUBN, CXCL12, CXCL3, CXCL8, CYP2W1, CYP4F2, CYP4F3, CYSLTR2, CYTH3, DDAH2, DERL2, DESI1, DNMT3L, DPCD, DTNBP1, DUOX1, DYNAP, EIF2AK1, EIF2AK3, ELOVL6, EXTL1, FBXO9, FBXW7, FDPS, FZD5, G3BP2, GATA2, GATA3, GBA1, GDI2, GDNF, GET4, GFOD1, GH1, GH2, GHR, GHRL, GIGYF2, GINS4, GJA1, GK, GLP1R, GLRA2, GNA12, GNAI2, GNAT1, GNB3, GNG13, GPC3, GPS2, GRB10, GRIN1, GRK2, GRK4, GRM5, GTF2A2, H3C14, HAND2, HCN1, HDAC1, HDAC2, HDAC9, HELLS, HIGD1A, HMGB2, HMGN2, HOXA7, HOXC5, HPCA, HRG, HSD17B3, IFNA10, IFNGR1, IFNL1, IGF1, IGF1R, IL15, IL21, INHBA, INS, IREB2, IRF2BP1, ISL2, ITGA8, ITSN1, IZUMO1R, JADE1, JAK3, JHY, JUND, KAT2A, KCNC3, KCNH1, KDM5C, KDM6A, KL, KLHL22, KRT77, KRTAP10-4, LAMB2, LAMP2, LARP7, LCMT1, LHCGR, LIMK1, LOX, LPIN3, LPL, LRP5, LSM2, MAGI3, MAN2B1, MAP1B, MAP3K7, MECP2, MEF2C, METAP1D, MICB, MID1IP1, MIEF1, MKKS, MSTN, MSX1, MTNR1B, MTSS1, MTTP, MYO1A, MYPN, NCOR2, NDUFB3, NECAB1, NEUROD2, NFKB1, NFKBIA, NGF, NIBAN2, NINJ1, NOS3, NPFF, NPM1, NRARP, NRBF2, NRP1, NSG1, NUP107, NUP153, OPRM1, OR10A4, OR2A4, OR4F17, OR51I1, OR52N2, OR5H1, OR6K3, ORM2, P2RX4, P2RX7, P2RY1, PAM, PAPSS2, PARL, PARN, PCDHGC3, PDCD1LG2, PDE4D, PDK4, PEAK3, PENK, PFKFB1, PHACTR4, PICALM, PIEZO1, PIGR, PIK3CA, PIK3CG, PIK3R1, PKD2, PKP1, PKP2, PLA1A, PLA2G1B, PLA2G3, PLCG2, PLEKHN1, PLK1, PLPP6, PLSCR3, PLXNA4, POLA2, POLE2, POU3F2, PPP1R3B, PPRC1, PRAMEF25, PRKAR1A, PRKAR2B, PRKCB, PROX1, PSMB4, PSMC5, PSMC6, PSMD11, PSMD6, PSPN, PTK2, PTPN6, PVR, R3HDM1, RAB3A, RAB43, RANBP3, RAP2A, RAPGEF5, RASGRP3, RDX, RGMB, RGN, RMI1, RNPEPL1, ROGDI, RORA, RPL36AL, S100A10, S100A6, SAFB2, SARS1, SHH, SHMT2, SIL1, SIN3A, SLC16A1, SLC2A6, SLC34A1, SLC46A2, SLC6A9, SLC8B1, SLF2, SLIT2, SMAD2, SMARCAL1, SMC3, SMCHD1, SMPD3, SMUG1, SNAP25, SNX4, SOCS1, SORL1, SOS1, SSB, ST18, STAR, STIMATE, STK31, STRN3, STX3, SVIP, SYNJ2BP, SYT12, TACR3, TARDBP, TAS2R13, TBL1X, TFF2, THBS4, THOC6, TIAM1, TIMELESS, TLR8, TMEM176B, TMEM186, TNFRSF1B, TNNC1, TNNI3, TPCN1, TPD52L2, TRAF4, TRAF6, TRAK2, TRPA1, TRPM7, TSEN2, TSHR, TSPO, TSPY3, TSSK1B, TUBA4A, TVP23B, TXK, UBE2S, UBE3A, UBXN1, UBXN11, UFC1, UGT1A1, VANGL2, VARS2, VCAM1, VCX, VPS13C, VTN, WDR24, WNT2B, WNT9B, XRCC5, YIPF5, ZC3H12A, ZKSCAN2, ZNF395, ZNF473, ZNF875, ZPR1

Column: mmc5.xlsx-h_all_v2022_1_Hs_symbols-Unnamed_492
Genes (375): A1CF, ACSL5, ACSS2, ADAMTSL4, ADIPOQ, AGXT2, AHCTF1, AMFR, ANG, ANK2, ANKMY2, AP3B1, APC, APOC1, ARF1, ARHGAP19, ARNT, ARRB1, ASPM, ATG4C, ATIC, ATP6V0A4, ATP6V0D1, ATP6V1G2, ATP7A, AURKB, B2M, B9D2, BACE2, BACH1, BAK1, BARD1, BCAS3, BIN1, BMPR1B, BOD1, BRD4, C8B, CABP2, CAPZA3, CARD10, CARD19, CCHCR1, CCND3, CD276, CD63, CD74, CDC42, CEACAM1, CHMP2A, CHMP3, CHMP6, CHST8, CITED1, CKAP5, CLEC4E, CLIP3, CLN6, COL27A1, COPG2, COQ10B, CRB2, CXCL10, CXCL13, CXCR3, CYP3A4, CYTH2, DDAH1, DDX21, DEFA1B, DLL1, DNAI1, DNAJB2, DOCK7, DPF2, DSCC1, DTL, DUOXA1, DYRK3, EDRF1, EIF4ENIF1, ELAC1, ELOVL4, ERLEC1, ERMP1, EXOSC3, FBXO33, FGF22, FGF23, FIS1, FOXO3, FOXRED1, GALNT3, GAP43, GATA3, GATA6, GCGR, GDF5, GDF9, GDNF, GFAP, GH1, GH2, GHR, GIT2, GJC3, GK2, GLRA1, GLRB, GNA15, GNAI3, GNAT2, GOT1, GRID2, GRIN2A, GRM6, GRN, GTPBP4, H2BC5, H3-3A, H3C15, HDGF, HGF, HMGA1, HNRNPAB, HOXA9, HOXC6, HRAS, HSD17B2, ID2, IFNA13, IFNGR2, IFT20, IGF1R, IGF2, IL16, IL17RE, IL9, INSR, ITGA2, ITPKC, JUN, JUP, KAT2B, KATNAL1, KCMF1, KCNC4, KCNE1, KCNF1, KCNK17, KDM5D, KDR, KIAA0319, KIDINS220, KRTAP10-6, LAMC2, LAMP1, LCN1, LCN2, LLGL1, LMAN2L, LOXL1, LPIN2, LRIF1, LRRC14, LTF, MAFF, MANBA, MAP2, MBD4, MBP, MCM7, MED20, METTL3, MGST2, MICB, MIF, MLH1, MRPL47, MRTO4, MSH2, MSX1, MSX2, MTTP, MUL1, MYADM, MYEF2, MYO1C, NCOR2, NDUFA13, NECTIN2, NELL2, NF1, NFKBIA, NFYB, NIBAN2, NKX3-1, NLRP12, NOL3, NONO, NOTCH1, NOX4, NR2C1, NSMCE3, NTF3, NUDT16L1, NUMA1, NUP153, OR13C3, OR4K15, OR51I2, OR52E6, OR6N2, OSM, P2RX5, P2RY4, P4HB, PAFAH1B2, PAGR1, PAIP2, PAK1, PALS1, PAPSS1, PARN, PCDH7, PDE2A, PDE5A, PDZD7, PDZK1, PENK, PF4, PGF, PHF19, PHLDA3, PIAS4, PIF1, PIK3C3, PIK3R2, PILRB, PIM1, PIM3, PITHD1, PKD1, PKP2, PLA2G10, PLA2G1B, PLAUR, PLPP6, PLS1, PNPLA2, POLDIP3, POLG, POR, POT1, PPARG, PPM1F, PPP1R16B, PPP5C, PRKAA2, PRKCA, PRMT1, PRPF19, PRPS1, PRSS56, PSMC6, PSMD12, PSTPIP1, PTAFR, PTPN11, PTPRC, RAB17, RAB3B, RAC1, RAPGEF2, RARA, RASAL2, RASSF2, RB1, RBM15, RHOH, RNF121, RORB, RPL13A, S100A11, SCNN1B, SDC4, SELENON, SEMA7A, SERPINB3, SEZ6L2, SGSM3, SH3GL1, SH3PXD2A, SHCBP1L, SIK3, SIRT1, SIX1, SKAP1, SLAMF6, SLC18A2, SLC22A6, SLC2A8, SLC39A6, SLC6A11, SLITRK5, SLN, SLX1B, SMAD3, SMARCB1, SMO, SNCB, SNTG1, SOX9, SREBF1, SRI, STAT3, STAU2, STX4, SYNJ1, SYTL4, TAFAZZIN, TAS2R10, TBC1D3, TCF7L2, TCTN2, TDP1, TEAD1, TENT5C, TESPA1, TEX264, TFR2, TGS1, THY1, TIE1, TIMP3, TMEM129, TMEM95, TNFSF12, TNFSF14, TNNI1, TNNT1, TPI1, TRIAP1, TRIM37, TRIM54, TRPC7, TRPV4, TRUB2, TSC1, TSPY4, TSSK6, TTLL7, TTYH2, TUBA3C, TUBB8B, TUT7, UBE2S, UCP1, UNC45A, UQCC3, UTY, UXT, VEGFA, VWF, WLS, WNT10B, WNT3A, WT1, ZBTB7B, ZEB2, ZFP36L1, ZNF619, ZNF804A, ZNF850, ZP2

Column: mmc5.xlsx-h_all_v2022_1_Hs_symbols-Unnamed_493
Genes (375): AAMDC, ABHD17B, ACAD8, ACE2, ADAM9, ADAMTSL5, ADGRB1, AKT1S1, AMBRA1, AMELX, AMFR, AMHR2, ANAPC11, ANK3, ANO10, ANTKMT, ANXA1, APOBEC3C, AQR, ARHGAP11A, ARHGAP18, ARHGAP40, ARID1A, ARL2BP, ARL6, ARLN, ATG4D, ATP13A1, ATP1A2, ATP2B4, ATP2C1, ATP6V1D, ATP6V1E1, AUTS2, AXIN2, B4GALNT1, BBS10, BCL11B, BCL2L1, BIRC2, BMPR2, BMS1, BNIP3, BRD1, C1QBP, C8G, CALM3, CARD14, CAV1, CAV2, CBLB, CCL19, CCL5, CCNB2, CD33, CD74, CDC42EP3, CDH1, CDK16, CDK5R1, CHMP1B, CHMP4C, CHORDC1, CHST6, CLIC5, COX5A, CROCC, CXCL14, CXCR2, CYP11B1, CYTH1, DAZAP2, DDX24, DDX50, DHFR, DKKL1, DNAJB2, DNM3, DOT1L, DTNBP1, E2F8, EIF4A3, EIF6, EML4, EPN3, EPPIN, EXOC1L, EXOC6, FBXO9, FGFBP1, FZD3, GALNT17, GCLC, GCNT1, GDF10, GDPD2, GEN1, GFAP, GHR, GHRHR, GHSR, GLRA2, GLRA3, GLRX, GNAI1, GNGT1, GOLGA2, GOLGA8Q, GOLGB1, GPER1, GPX1, GRIN2B, GRM7, GRN, GRPEL1, H4C8, HACD1, HAP1, HDAC9, HEG1, HMX1, HNRNPC, HOXA11, HOXC8, HPGD, HSPA9, HTRA2, ID4, IFNA14, IFNK, IFNW1, IGF2, IL17A, IL17RC, IL20RB, IL23A, INSRR, IQSEC1, JUND, KCND1, KCNG1, KCNK4, KCNK6, KCNQ1, KLC2, KMT2E, KRT1, KRTAP10-7, KYNU, LAMB3, LARS2, LBP, LEUTX, LGALS3, LIN28A, LOXL2, LRP1, LTF, LTK, MAP3K13, MAP6, MAPK1, MBOAT7, MCU, MDM2, MEF2C, MGST3, MINDY3, MLH1, MMUT, MOV10, MRPS16, MSH2, MSH3, MSX2, MVB12B, MYADM, MYC, MYD88, MYO1D, NBR1, NDEL1, NDFIP1, NDUFAF3, NDUFB4, NECTIN2, NHERF1, NKX2-1, NKX2-2, NKX2-8, NKX3-1, NODAL, NOP53, NOTCH2, NOX1, NPY, NSD2, NSMF, NSUN2, NTF4, OBSCN, OR10J1, OR52D1, OR52E8, OR6C6, OR6K2, OR8B8, OR8J3, OSGIN1, P2RX7, P2RY6, PA2G4, PAFAH1B3, PAK2, PAK3, PAX5, PCBP2, PCDH8, PCK2, PCNT, PDCD4, PDE4DIP, PDGFB, PDGFD, PDSS2, PDX1, PEF1, PES1, PF4V1, PFN4, PGR, PHAX, PHLDA2, PICK1, PIN1, PIP4P2, PJVK, PKD2, PLA2G1B, PLA2G2D, PLA2G4A, PLAG1, PLCG2, PLEC, PLEKHM1, PLS3, PML, POLH, PPFIBP1, PPP1R12C, PRKAB1, PRKAB2, PRKCD, PRPS2, PSG1, PSMD11, PSMD13, PTAFR, PTBP2, PTPN23, PTPRB, PTPRD, PUM1, PYGO1, RAB11B, RAB4A, RABEP2, RAD21, RASGRF1, RBM44, RBX1, RDX, REL, RELN, RHBG, RNF20, ROBO2, RPA4, RPGRIP1, RTF2, RTL10, S100A12, SCAI, SCNN1G, SDCBP, SEC22A, SEH1L, SELENOK, SELENOT, SEMA6A, SFN, SGPP1, SGSM3, SH2B1, SH3GL2, SIAH1, SKI, SLC17A7, SLC1A3, SLC39A13, SLC6A12, SLX4, SMAD4, SMC1B, SMO, SMUG1, SNAP25, SNCA, SNTG2, SNX19, SOCS7, SOX8, SPATA7, SPHK1, SPO11, SPSB4, SRC, SREBF2, SRRM2, STARD13, STAT3, STC1, STING1, STK11, STMN1, STRADB, STXBP1, SUV39H1, SYDE1, SYT17, TAS1R2, TAS1R3, TAS2R14, TBC1D3H, TBKBP1, TBPL1, TBX2, TBX21, TCF12, TEC, TFRC, TGFB1, TIAM1, TMX3, TNFSF13, TNFSF4, TNNI3, TNNT2, TOMM70, TPSG1, TRADD, TRAF6, TRAPPC2L, TRIM33, TSC2, TSPY8, TUT1, UMODL1, UQCC2, VCPIP1, VDR, VPS41, WAS, WDPCP, WNT1, YY1, ZACN, ZDHHC5, ZFPM2, ZNF423, ZNF521, ZNF658, ZNFX1, ZP3, ZRANB3

Column: mmc5.xlsx-h_all_v2022_1_Hs_symbols-Unnamed_494
Genes (374): A2M, ABHD8, ACP2, ACTG1, ADAMTS20, ADAT1, ADGRD1, AGFG1, AGT, AKAP8L, ALG1L2, ALKBH5, AMH, ANKRD1, ANKRD17, ANKRD27, AP2A1, AP3M1, APOC2, APOE, APOM, APP, ARF4, ARHGAP25, ARHGAP4, ARHGEF11, ARHGEF7, ARRB2, ASAH1, ATG3, ATG5, ATL3, ATP13A1, ATP5F1C, ATP5IF1, ATP5MF, ATP6V0E1, ATP8A2, AUTS2, AZGP1, BCL11A, BCL7C, BCLAF1, BECN1, BICC1, BIN2, BMP2, BMP4, BRSK1, BSCL2, BUB3, C1QBP, C3orf38, CAAP1, CACNG5, CALCA, CALM2, CAMK4, CCL21, CCNE2, CD79A, CD81, CECR2, CEP135, CEP44, CERS2, CFP, CHD6, CHMP5, CITED1, CLIC4, CLOCK, CPAP, CXCL1, CXCL2, DEFA1B, DEFB104B, DERL2, DESI1, DHH, DKK3, DNAH1, DNAJA1, DPF1, EFHD1, EHMT1, EIF2AK4, ENPP3, ENTPD7, EPC2, ERBIN, ERI1, ERI3, EZR, F2RL3, FAM32A, FBXO31, FBXO41, FGF19, FNBP1L, FOXA1, FPR2, FRMD5, FURIN, FXYD1, GAL, GATA4, GATA6, GBA1, GFER, GHR, GHRH, GHRHR, GHSR, GIP, GJC2, GLRB, GLRX2, GNAI2, GNG2, GNRH1, GNS, GOLGA2, GP1BA, GPR37L1, GRIA1, GRID2, GRIN2C, GSK3A, GZMB, H3-4, HAS1, HCLS1, HECW2, HNRNPU, HOXB3, HOXC9, HPN, HSF1, HSPD1, HTRA2, IFNA16, IFNG, IGFBP1, IKBKG, IL10, IL18, IRAK1, ITGA6, ITGB8, JCAD, JUP, KCND2, KCNH1, KCNIP3, KDR, KIF14, KIF4A, KLF5, KRTAP10-9, LCT, LGALS3BP, LNPEP, LPA, LRP1, LRP2, LY9, LYN, LYZL6, MAGEB18, MALRD1, MAPT, MDM4, MEFV, MEIKIN, METTL13, METTL3, METTL8, MFN1, MGAT1, MGAT4C, MIF4GD, MMP8, MRPS11, MT1G, MT3, MTBP, MTMR2, MTMR8, MUS81, MVD, MYO1E, MYO3A, MYO5B, MYOC, NCF1, NDUFA12, NDUFB5, NELFA, NF2, NHERF1, NKX3-1, NKX6-1, NOG, NOL11, NOS1AP, NOTCH1, NOTCH3, NPY5R, NR1H2, NR6A1, NT5C1B, NTRK1, NUP54, NUP62, NUP85, ODF2, OPALIN, OR2T7, OR52E4, OR52H1, OR7C1, OR8G1, OR8J2, P2RY6, PAFAH1B1, PAK3, PAPSS2, PARD3, PARN, PCDH9, PCK2, PCYT1A, PDGFRB, PDSS1, PER1, PHB1, PICK1, PIP5K1C, PKM, PLA2G5, PLEC, PLEKHB2, PLGLB2, PLIN5, PLK1, PNPLA4, POC1B, POLR2A, PPA2, PPIA, PRKAB2, PRKCE, PRKCG, PSEN1, PSG3, PSKH1, PSMB8, PSMC5, PSMD13, PSME1, PTGER1, PTK6, PTPRM, PXDN, PYM1, RAB26, RAB33B, RAB8B, RABGEF1, RAC3, RAF1, RASAL1, RASGRF2, RDH11, RET, RFPL1, RGCC, RGS8, RHOA, RIPK2, RLIM, RNF144B, RNMT, RPEL1, RPRD1B, RPS27L, RTN4, S100A13, SART3, SDC1, SELENOK, SEMA3F, SERPINI1, SETDB1, SGMS1, SH3GL3, SKIL, SLC22A8, SLC44A2, SLC4A1, SLC6A13, SLCO4C1, SMAD3, SMAD4, SMAD6, SMDT1, SMOX, SMPD1, SMPDL3B, SMURF1, SMYD2, SNAI1, SNCA, SNCG, SNX6, SOCS3, SOCS6, SOD1, SPATA2, SPIRE2, SPMAP2, SREBF1, ST6GAL1, STAT5A, STIM1, STK36, STX5, STX7, SULT1A4, SWI5, SYCP3, SYK, SYN1, TAS1R1, TAX1BP3, TBX18, TBX5, TDG, TDRD7, TELO2, TERF2IP, TGFB1, TGFB2, TLE6, TLR3, TLR9, TNFRSF19, TNFSF11, TNFSF12, TNFSF14, TNNT2, TNNT3, TOMM7, TRIM36, TRPV4, TUBB2A, TULP3, TYK2, UBE2N, ULK1, VMP1, VPS28, WNT1, WNT10B, XCL1, ZBTB43, ZC3HC1, ZFYVE26, ZIC1, ZMIZ1, ZNF284, ZNF304, ZNF337
